Paper: PMC4332778
Gene lists read by software from the paper's tables and supplementary files (Rummagene). Names were converted to human gene symbols, whatever the organism studied; row order is not kept.

Column: v1.xml-Table_1-Receptor
Genes (9): ADORA2A, BTLA, CD27, CD28, CD40, CTLA4, HAVCR2, ICOS, TNFRSF18
